Paper: PMC13726560 (part 2 of 2)
Gene lists read by software from the paper's tables and supplementary files (Rummagene). Names were converted to human gene symbols, whatever the organism studied; row order is not kept.

Column: jciinsight-11-203119-s239.xlsx-SupTable_27_DEG_clonalcd8postLN-Unnamed_0
Genes (194): COL18A1, TOB2, RPL37A, ASXL1, SH3GLB2, JUND, CD3D, S100A6, DMTF1, MT-ATP8, BCAP29, ANKZF1, YPEL3, SNAPC2, SRSF9, MICAL3, OST4, TSLIG3A, PPP2R2D, ABLIM1, CNOT4, CLNS1A, RSU1, EEIG1, RPS28, UQCR11, ANKRD36C, HLA-DQA2, SRM, BOD1, LRRFIP1, JUNB, ZFY, PPME1, ATP2B4, FKBP8, URI1, BCKDHB, CD99, IVD, MAPK13, PAG1, EGR1, NMD3, ELP1, MYLIP, NDUFA11, ZMIZ1, POT1, ZNF524, SPMIP4, TNRC6B, ABRAXAS2, THAP11, FAU, NFKBIZ, NLRP1, GATA3, THAP12, RPS15, FBXL6, IFIH1, RPL34, SCARB2, KLF2, VPS13A, CTBP1, SLF1, TXNDC12, HOMEZ, SMAD2, CAB39, NDUFA3, CPTP, XAF1, DTHD1, PPP1R10, RPS27, MZT2B, SLC30A9, MT-ND2, PIN4, PARP15, CHCHD7, GTF2A1, ZMYM3, HSPA1B, RPL35A, CD27, TRAPPC12, MYPOP, ACLY, TRIM41, ZBTB43, THEM4, SLC7A6OS, CD160, SMARCC1, PRR12, MAP7D1, KMT2A, MARCHF2, PPP1R18, GNAS, LRRC14, APEX2, H3-3B, GNPTAB, DNASE1, APOBEC3G, WASHC3, MT-ND5, TMEM259, CMC1, LMO7, TRA2A, GNAO1, DYRK2, RAB40C, POLR1A, DDB1, PTGER4, PPDPF, SLFN5, UBP1, SNX10, CCNB1IP1, GATAD2B, TRANK1, TXNIP, GNS, TMEM107, MAPK3, ARL14EP, ACTA2, COPS9, DNMT1, SFXN3, FAM8A1, VIM, RPL41, WBP2, ZFP36, MAP2K4, RNF181, PPP2R3C, UBL5, FXYD5, CCDC97, PTPN1, ACO2, ZNF362, ZC3H11A, FOXO1, RPL39, CDK5RAP1, CARS1, ATP5F1E, FAM217B, PNN, SH3TC1, RPS17, GRAMD1A, ARSG, HTATSF1, GLMN, COX17, FOSB, FAF1, TMSB10, MT-ND3, CENPX, ERICH1, SFI1, RPL36, CD7, MGAT1, AQP3, NUDT9, PUM3, CYB5R1, SLC66A3, SRSF6, GIPC1, RPS21, MRPS34, MT-ND4L, PRDM2, POLR2L, ENOSF1, MCOLN1, FOS, EHMT2, DHX29

Column: jciinsight-11-203119-s239.xlsx-SupTable_28_pseudob_clonalcd8ln-Supplemental_Table_28
Genes (640): NAA80, MED29, RPL36AL, RPS23, HSPA1B, YLPM1, MOB3A, MMAB, MSI2, STN1, CLNS1A, BCAP29, MCOLN1, PMAIP1, POLR1A, SRSF6, ELP1, TRMT2B, AK2, ARMC6, LMO7, RAVER1, WASHC3, RPL10, CCDC97, ABCG1, REEP3, PNRC2, AKAP7, PHKG2, SRSF9, NMD3, GUCD1, PLSCR3, NFYC, PIK3AP1, PARP15, TXNIP, YPEL3, GLMN, CYB5R1, CTBP1, PDCD2L, CENPX, MGMT, LAG3, LRRC14, PAXBP1, MT-CO2, WASHC5, TRAF1, RPL18, PTGER4, UQCRH, ZNF699, NBN, STMN3, SREBF2, SLC38A1, MLXIP, BCKDHB, ACSL5, TMSB10, ZNF260, NUDT9, POGK, TAF1, GATAD2B, SPINT2, DENND1B, OS9, SLK, DPH6, MTNAP1, LMNB2, CLN3, NAPG, MGAT1, LYRM7, FLVCR1, SEC61B, PPP1R10, GPATCH11, MTMR3, TOR1B, EMILIN2, PLCB1, PLEKHF2, GNPTAB, FBXO31, NHLRC2, AGFG2, NRDE2, SLC30A9, APOBEC3G, ITGB1, DDHD2, PIN4, RALBP1, RNPC3, IFNGR2, JHY, TAF10, ZNF805, RRP12, RPS20, RPS8, HEMK1, C6orf62, RNF181, PIBF1, SND1, RPL11, CDK6, PPP1R13B, MYH9, BABAM2, DNASE1, RBM33, ING5, MARK2, INO80D, GPATCH4, LETM1, URI1, CRTC1, BRMS1, ZNF460, USP22, PHF8, GAR1, THEM4, GPI, CALHM2, MYO5A, RPL23A, MTA2, LHPP, USF3, DCXR, ZNF10, TBL3, NUDT3, EBP, RNF31, C19orf12, RGS3, PMPCA, ANKRD27, RPL37, PDS5A, FAM217B, ZNF106, RPL34, ARL14EP, B3GALT6, THAP11, SLC35B3, ZNF268, SULT1A1, TBC1D9B, SRSF7, NUCLEOLIN, DDX11, GBF1, LIMD2, GTF2A1, TRAFD1, FAM8A1, ELK1, CCNB1IP1, SLC66A3, ATP2B4, CGGBP1, MZT2B, UHRF2, GALK1, DCAF15, APAF1, SMARCC1, NTAQ1, LRRC57, ZNF652, UBOX5, PRDM2, HLTF, FAM76B, TRMT10B, ZNF581, CHMP7, RNF144A, DELE1, RPTOR, SERF2, MON1B, DDX60, CEP104, CD160, ZFY, MAP3K4, LPGAT1, SPAG16, STK4, C5orf22, CTC1, XRCC5, EXOSC2, RPL7, RPL41, RPS25, ERICH1, PPP2R2D, FRMD8, CACTIN, MRE11, RPL8, UBE2G1, SEC24A, GIMAP2, BICRAL, ACTA2, ERP29, ODF2, ARRB2, SEL1L3, ATXN2L, TPD52, DAZAP1, OAS3, BOLA1, EPHA1, CCDC88B, SLFN12L, SIRPG, RHPN1, GKAP1, RPL10A, MAPK8IP3, ARHGEF2, STK16, MYLIP, HPS1, CARD11, COX17, RPS24, PSMD6, LMBRD1, KRABD5, FCHO1, RPS14, NPLOC4, TMEM62, MDFIC, ARCN1, PUM3, MAPK3, RPS5, EIF2B5, ZNF524, SPIN2B, CHD1L, CHD8, SPPL2B, CCDC34, ZNF195, BCL7C, NOMO2, TES, CD244, ICAM3, WSB2, SH3TC1, EEF1A1, COPS9, ANKRD44, CPTP, PLCG1, ZMIZ1, AQP3, VPS13A, CMC1, PARP11, RPL35A, DEXI, SNRPD2, FAM20B, OPA3, CCDC92, ULK3, DHX30, PTPN1, TRANK1, SNX10, DUS4L, GRAMD1A, IVD, SRM, RSU1, AREL1, MAP2K4, FKBP3, HEATR5B, UBAC1, SNAPC2, ACO2, MARCHF2, VWA8, ZNF141, TRAPPC12, CDK11B, DUSP1, KLF11, STRADB, RHOA, RRM1, PPP2R3C, PNKP, ENG, CSKMT, NUFIP2, ARSG, ZNF274, FAF1, STK11, TESPA1, SAP30L, PTPRE, ALG14, C12orf57, CDK5RAP1, DMTF1, NCOR2, ZNF671, ANAPC4, CBX7, ANO8, TGFBR1, EEF2, EGR1, NUP155, PSMB4, MYNN, NDUFA11, SMYD2, RGP1, MAPK13, UBASH3A, EBNA1BP2, CNOT4, RPL6, ZSWIM8, EXOC3, IMMP2L, ST7L, SIAH2, ATP13A1, MAP7D1, RPL18A, TSLIG3A, KAT2B, PAN2, NISCH, PTGES2, MOB1B, TEPSIN, KIAA1191, TMEM259, YAF2, ENOSF1, ZNF34, TRIM41, HEMK2, RTL8C, XAF1, MCUB, HOMEZ, INTS13, RAB40C, TMEM94, MAGT1, PDF, HARS2, RPL35, EMC9, CHCHD7, RPS3A, RPS15A, BRCC3, CCNT2, PAG1, CARS1, ABCD3, EIF3L, ASXL1, CMTR2, NFX1, UBE4B, VPS9D1, SCARB2, KHDRBS1, RNF220, KLHL24, ZNF605, NKAPD1, GIMAP7, ANKRD13D, RNASEL, ARL2, DYRK2, CAB39, DDX20, KLF6, FEM1B, THEMIS, PRMT9, SPTSSA, PRR14, NDUFA3, HLCS, STYX, IGBP1, PPP3R1, ABLIM1, RPL24, LNPK, RPS17, MYC, HLA-C, CNOT11, TOX4, TNRC6B, H1-10, SHC1, EPHX2, TRIM68, SMARCD2, SAXO6, RPL7A, PSEN1, RPL7L1, DCTN4, FNTA, LSR, POLRMT, DDB1, ZNF410, ARHGAP27, DXO, FOXO1, CROCC, TRIM39, UBP1, RPL32, RPL28, DNHD1, UBR4, VAMP4, BTG1, DHX29, MAP3K2, ETFDH, FNBP4, PPP6R1, PCGF1, RPL22, OLFM2, SYNGR1, RDH11, AP2A1, GALM, ZNF821, AGBL5, CDK8, CBLL1, FBXL6, RNF44, LRRC47, ADRB2, TSR3, ALG3, MT-CO3, CEP95, RPS15, H6PD, WIPI2, EDEM1, EWSR1, ALAS1, SH3GLB2, FCHSD2, KLRB1, RESF1, RNF169, RPS27A, IQGAP2, ARID2, EEF1B2, MYL12A, ETV3, RPS12, GTF2H3, TOB2, PCGF3, RPS26, TSC22D3, RBKS, USP53, ARHGEF1, CSF1, RPUSD3, RPL39, SLF1, FSCN1, LRRFIP2, CRCP, KARS1, KLF2, MICAL3, OSBPL3, IPO9, GOT1, FANCG, GOLGA5, ZC3H11A, ISYNA1, FMC1, PPME1, HTATSF1, HACL2, SLC7A6OS, EMC1, SERPINH1, BOD1, THAP12, DPY19L3, WDR81, KLHL9, GNAS, DNAJC17, SFXN3, IDS, NLRP1, MTA1, FAU, ITPKB, LRRCC1, ASCC3, ANO10, ABRAXAS2, POM121, FAM76A, RPS28, RPL12, PTMA, ANKRD36C, UBE2J2, RDH13, GIPC1, ZFYVE19, MYPOP, PSME1, ZNF574, EMP3, CCNK, ZNF12, CCDC174, TMEM107, CEBPD, ISY1, EXOC2, PRR12, LDAF1, NIPSNAP1, LIAS, EIF2B4, DCLRE1C, NR2C2, PLXDC1, UBN1, ACOT4, PLPP5, TCHP, MT-CO1, FASLG, MCTS1, PHF2, ARID4A, ERAP2, TMEM87A, COL18A1, SFI1, TMEM65, TRIM3, RPL21, NFKBIZ, ARMCX5, NAA30, IFIH1, DIDO1, LYSMD2, CCAR2, TRIM8, DNAJB1, CD44, IARS2, ACLY, IER5, ZBTB43, RNF213, BORCS5, RPLP0, HERC3, ARHGAP17, PIGS, ATF7IP2, ATL3, SWT1, ABL2, EEIG1, DNMT1, RAB5IF, MRPS34, CASP3, GATA3, SMAD2, PITPNM1, RSPRY1, POLR3A, AHDC1, OSBP, NPRL3, HSDL2, ELF2, SLC25A6, ZNF219, ZNF362, CD7, EHMT2, POT1, PNN

Column: jciinsight-11-203119-s239.xlsx-SupTable_31_DEG_GAD_v_ctrl_PBMC-Supplemental_Table_31
Genes (192): STK17B, SAMHD1, HERPUD1, CTSC, OXSR1, STAT3, CDK6, LRRC8C, VCP, MALT1, OSM, C8orf82, TNFSF14, IL12RB2, TMEM273, MEOX1, CYTIP, BTG3, HSPA1A, TRMT10C, CSF1, DDX55, MAPK9, SMIM10L1, TBC1D14, SHLD1, PPP3R1, DCTPP1, RPUSD2, SMCHD1, FKBP4, TRIP4, FLT3LG, TRAPPC10, MRPS26, ANKRD13D, PRPF38B, PML, MTF1, TIAM1, FAM174A, CHCHD2, AKAP13, ANXA2, LAMTOR5, NDUFA6, CLDND1, ADISSP, TAP2, EMD, SNAP29, PRDX3, ACSL6, MLX, FRMD4B, ADRM1, ZFP1, AMD1, PCNX1, MGST3, HSPA8, TATDN2, CDC73, PIM1, TMED7, SDF2L1, RGS1, APEX2, XBP1, MRPL22, CDC42, DNAJB9, MVP, ANKRD39, GNA15, SRSF2, SMIM7, PPIB, ALG9, ARID5A, PFN1, CMTM6, TNFSF10, TNFRSF1B, SSR3, PSMD2, ATP5MG, CD320, MRFAP1, TYMP, SDAD1, TMEM87B, IL32, TAP1, TNFRSF4, TRAPPC2L, AUP1, TXLNG, PDCD1, SELENOK, CHORDC1, IL2RB, MYL12A, SNX10, PMVK, ADAM19, PTRH2, PRKAA1, ETHE1, BAK1, ATP1B3, NOP58, QKI, PIGT, GEMIN8, CLIC1, BOLA2B, GBP5, IL2RA, UBE2I, CDS2, CORO1A, PDCD10, SERINC1, IMP3, IL22, EEF1B2, LTB, ITK, C11orf98, TMUB1, ZFAND3, CCNI, PEX1, GNAI3, STAT1, USP45, MICOS13, RBM3, NDUFA12, HYCC1, CD70, PGK1, ILF3, TNF, DPP4, CISD3, DDX21, DDIT4, NDUFV2, ARHGAP1, CCR6, GTF3C6, TMEM167B, CXCR3, YWHAZ, CD3D, TNFSF12, TMX3, GINS2, CFLAR, AP3D1, EEF1E1, SLC25A26, IFI44, IFI35, JOSD2, PRKX, HLA-A, PSMB1, S100A4, SLAMF1, CCND2, LTA, PXN, UBC, MYBL1, SYNGR2, MBOAT7, SRSF6, RABGGTB, CHURC1, POM121, SEMA7A, NBPF15, CISH, KIF5B, ZDHHC16, ORAI1, PFDN2, FAS, NUDT3

Column: jciinsight-11-203119-s239.xlsx-SupTable32_PseudoB_GADvCtrlPBMC-Supplemental_Table_32
Genes (1349): IGF2, ARPC2, ORAI2, PEX2, TMEM150A, OGFOD2, CERK, MCM3AP, GTF2E1, ABHD8, ERVK3-1, ZBTB39, SRCAP, ZFAND5, RFT1, LYPD3, RIPOR1, ZCCHC17, ADAM8, AFDN, TMLHE, PDE3B, METAP1D, ZRSR2, ERN1, PFKFB3, TMEM179B, IL4I1, BLVRA, MAU2, IL22, KCNN4, ZNF410, BANP, CCNDBP1, GPR183, TAX1BP3, HLA-B, CBLB, PTBP1, HCCS, JAK2, RRAGA, PRR14L, TTLL11, SRSF5, RTN4, GNAI2, COLGALT1, RPS28, VEZF1, TRAF3IP2, BIRC2, SATB1, MRPL17, HDAC4, ADAT2, MSC, STXBP3, ACTG1, PQBP1, TM9SF1, IL12RB1, SLC17A5, ABHD2, CHSY1, ADAM19, MT2A, TRIP4, CLK3, MRPL54, SLC25A13, ADD3, MRPL15, ZCCHC4, TOB2, SERINC1, ENSA, CMAS, FDX2, RFFL, OAZ3, DECR1, SPTY2D1, ATXN7L3, CAPG, SALL2, SAMD12, PIK3CD, SLX4IP, IFFO2, ZNF771, STRIP2, KCNK12, H1-3, PRXL2C, EMP3, ZFP1, TRAF2, BTG1, ANXA2, ENDOD1, PRR5L, FLYWCH1, ZNF174, GRAMD1B, RWDD2A, HELZ, TRMT10B, ABHD14B, CGGBP1, KLHL12, ZNF273, CCPG1, SKP2, VPS13D, TPM1, VDR, NAP1L4, ASPSCR1, POMGNT2, ME3, ATMIN, GLRX5, STAP2, ANKRD13B, P2RX4, TBCA, ZDHHC18, SLC8B1, DEK, CCDC71, RNF11, SDF2L1, INPP4A, FEZ1, XYLT2, TMEM184C, PIAS4, EIF4A2, CALM1, GCLM, MSI2, CCDC85C, SDR39U1, TEN1, ZSCAN2, SPRYD4, CCR6, POLI, IL3, ZNF85, DDIT4, SETD3, DPP4, TMEM259, RHBDF2, ABAT, DENND1C, NSG1, NR4A2, POMK, GSDMD, CDC7, RPS7, DUSP4, NAPRT, RHOT1, GTPBP8, PAQR4, TMEM68, PPP1R35, SQOR, IFT140, CENPW, CIMAP1B, BYSL, GFPT1, PPP4C, MORF4L1, OTUD4, TRAF4, DYNC2I1, SEC22B, PLEKHA2, DOT1L, PRMT2, GBP5, BICD2, NOP56, C18orf32, IKBKB, TTC12, KSR1, GABARAP, EMG1, CPSF4, BRCA2, DYRK1B, TRAPPC13, FBXW7, SYPL1, ZC2HC1A, PMEPA1, TOR2A, MYBL1, GDAP1, MTR, RPS15A, HEXIM2, ATP6V1G1, RYBP, NADK, BST2, MZT1, HILPDA, TNIP2, KIF21A, ZNF286A, CALCOCO2, RARG, SNX12, SEC23A, HIF1A, GTSF1, CCL20, GPD2, GTF2I, DNAJB12, MTMR9, TAOK2, AMMECR1L, ZNF226, RHOA, SNX14, CDC42SE2, BCL2L13, HIBCH, MAPK9, CD79B, MLLT10, MAN1A2, CD3E, CCR4, PSMG2, MAD2L1BP, SAMD9L, EFCAB14, KLHDC7B, LEPROT, MRPL2, POLR2D, TUBGCP5, CDC20, ACTN4, EFHD2, PRXL2A, ANKRD33B, C1orf174, TSLIG2, TMEM254, SLC25A40, GSTA4, ELK3, SNAP29, CLP1, TNFSF12, SEPTIN7, TRIM27, ASB1, PPP1R15A, C19orf25, ZSWIM3, MXD4, STX8, GLYCTK, CTSL, ECPAS, CMTM6, GPD1L, RABGGTB, APEX2, PUM1, NIPBL, UBC, JOSD2, SPATS2L, CACNA2D4, CEP135, EDEM3, ZNF701, CD59, TUBB2A, LTB, C17orf67, GBF1, ZNF257, FBXL14, GEMIN8, MB21D2, TMSB10, CKAP4, RBIS, MAST3, WDR26, USP15, CEP89, EPOP, ABI1, ACO2, SQSTM1, UFC1, SLC1A4, PBX4, UBXN2B, POLA2, PCYT2, HNRNPA1L3, TPM4, CD68, MRPL51, TRMT1, DEF6, TSC22D2, FN3KRP, MTRF1, AIFM2, PXN, PPP3CB, UBA6, SH3BP1, PPP2R3B, ATP6V1A, UHRF1, ZNF445, RDX, TP53, G6PD, LMBR1L, FBXW4, PCNX4, USP28, HSPA1A, CMTM3, AGAP3, CLSTN1, RPL7A, CCT6B, WASL, FYCO1, DDA1, COL5A3, MORC4, PODXL2, MGST3, SLC9A8, INTS1, GTPBP6, BRAP, NUP160, PRMT2IP, MFSD8, PSAT1, CENPT, COX10, RESF1, ADPRH, MAST4, CCDC107, TXN, TMEM128, HPS6, TMC6, BRD10, GPR65, BCL2A1, CMTR2, TNFSF8, TMPRSS3, IFT46, CWC27, DBNL, SMPD1, ACADSB, CZIB, EFTUD2, ZNF688, SFMBT2, EFCAB7, ARID4A, ZNF107, EXOSC3, MSRB1, IBTK, RNF103, S1PR2, ARHGAP31, NUP205, WDR41, MEF2D, MTDH, ARF6, DCLRE1B, CPOX, MARK4, SRF, GATB, SLC9A7, LPXN, SLC4A10, ELP3, RASSF2, PTPRC, MAFG, STAT1, SIL1, RIMOC1, TAF2, LAMP1, TXNL1, SLC25A26, SGSM3, PDLIM2, ZDHHC4, EMD, PHF13, HLF, FEM1C, XPO4, UFL1, TIMP1, TBL1X, PRKAA1, TSC22D4, SPPL2A, WBP2, NDUFV2, CKLF, TACC1, SETD1B, MAL, MIB2, DTL, LIMA1, GGA1, FLT3LG, ST3GAL3, TMED9, IL2RB, WBP1, PWWP2A, CHURC1, KCTD9, DMAC2L, UBAP2, TMED8, ORAI1, KCTD6, CPAP, MACROD1, EI24, STX5, CDC27, PAN3, ANTXR2, HNRNPF, NCS1, FLNB, LGALS1, DDI2, ZSWIM7, TSPAN14, MMGT1, LMLN, IRF2BPL, LAIR1, PAK1, CENPE, PPP3CA, S1PR4, KYAT3, ZDHHC24, DRC9, GOPC, IL18R1, RPL28, POC5, SURF4, SLC60A2, STK10, SLC30A9, TTPAL, ANKRD44, DPP9, IL1R1, ITGB7, EXOC6B, NPW, ZBTB21, CBX6, ARLN, TNFRSF25, ARHGAP18, MAGEE1, YWHAZ, PHF21A, TRRAP, SLC71A1, CYB5A, NAPB, MAN2A2, RPS12, DNAJB9, DRAM2, IFNGR2, ATAD5, MBOAT7, ARGLU1, DTNB, CNEP1R1, BBS5, CASP7, TMED7, BRAF, TRAK2, POT1, SP3, CD40LG, CRTC3, TMEM62, CLEC2D, TBCB, LAYN, PDIA5, FAHD2A, TAF9B, HM13, AP5Z1, TOPBP1, DEGS1, ZNF682, NCOA7, ZNF93, PARP16, BORCS8, IFNGR1, PSMD5, PML, MRPS35, BIN1, KLHDC4, INPP1, MTBP, ADARB1, SETMAR, CD109, SKIL, S100A11, CDC42, GIMAP5, SEL1L, KLHL21, FHL3, HNRNPK, CEP63, HACD1, DHX33, CLN3, SNX11, ANXA5, SGPP2, DDX1, ASB3, TTN, TTC17, SYTL1, ZNF749, ZNF75A, POU2F2, COX7A2L, FKBP7, FKBP5, GRAP2, ZUP1, PNPT1, UQCRC1, GORASP1, APH1B, RAB34, PTER, ARL4C, SLC25A39, RPL11, HGH1, FKBP2, STAT5B, CDC42EP3, TWF2, C6orf52, MCAT, C12orf75, SELENOI, ZSCAN16, NCKAP5L, EIF1, DNAJA4, PAK2, CDK6, SIRT2, DUSP5, SPIN3, NAP1L1, RAPGEF1, SEPTIN9, TNPO1, SAMSN1, SECISBP2L, ACSL3, PABPC1L, MVP, MBLAC1, BPNT1, GPT2, DSE, MTF2, MTMR6, FAM174C, ETS1, ZNF793, SHARPIN, MSH3, CYREN, RILP, RECQL, PMVK, AXIN1, PTPRCAP, ARL13B, CENPB, ZSCAN21, PAF1, PGK1, RAB21, C11orf68, ADORA2B, HTATIP2, MXRA7, SUV39H2, FOXK1, MGAT2, NAT10, TYMP, RPF2, FAM107B, SLC25A37, LAPTM5, SRRM2, SLC71A2, FAAH2, PPWD1, SPAG16, DIPK2A, KRI1, GRIPAP1, IFT22, FHOD1, ALG9, RTCB, ZNF699, WDR20, FLNA, THUMPD3, PGAM5, NUBP1, PLIN3, PTOV1, BTG3, PITPNM1, MRPL33, ERLEC1, SERP1, RNF19B, STK17B, A1BG, YIPF3, POC1A, RAB5IF, MYL12A, SSR3, TRIM59, TCEAL4, LAPTM4B, CLCF1, ARL4A, SEPTIN1, DGKA, H4C16, NINJ1, ICAM1, HAPLN3, OGDH, HINT2, ZNF496, S100A4, SLC43A3, KDSR, CBFA2T2, TMEM120B, CIAPIN1, CTSC, ZNF891, ZNF341, HS2ST1, LGALS3, BAZ2A, CAMK2N1, ZBTB45, SMC4, TAF5, HACL1, PDGFA, ADAP1, SMG8, LRIG1, WAS, ZCCHC10, SCRN2, HELLS, KIF21B, SEMA7A, CHTF18, EIF3G, ZNF397, PRIM1, CSF2, MAP3K3, VAV1, INTS4, NFKBIA, IL17F, TMEM97, NCSTN, TRMT112, TMBIM1, AGBL5, WWP2, GZMA, FAM120A, RNASEH2B, ZDHHC2, MYO1C, FNBP4, UPP1, HIVEP1, ZNF354B, SLC7A6, GLUL, CHPF, USP12, HECTD4, LPCAT4, HOMER1, NCOA6, IMP3, PAWR, PRKAB2, CD3D, IFNG, MKNK1, PGS1, MAEA, JKAMP, RIT1, ZFYVE19, EPS15, ZNF208, TMEM167B, PFN1, ZDBF2, COPE, SPATA33, SSR1, TSHZ1, UQCR11, SERF2, FYRD1, RETREG2, LFNG, ITM2C, ABCB1, PIK3CA, DIP2A, DALRD3, RALA, BID, PRKRA, TPMT, PFAS, HMGN2, SLC39A13, DVL3, METTL2A, SPNS1, TNF, B4GALT4, ASAH2B, ATP6V0B, ALDH9A1, TUBA1A, RIPK1, ANXA4, CTSH, PIK3IP1, DHCR24, MCTP2, TP53I13, PHYKPL, NTRK1, EEA1, TBC1D5, PICALM, SHLD1, MCM2, SYNE3, LIPE, UPF3A, ZNF350, DBP, H2AC12, PPARA, DENND6B, MAP4K1, PARP14, CHTF8, TRAF6, CAPN1, HLA-DRB1, ACTR2, ERMARD, MTFR2, GPX7, PARP8, DLGAP4, RSBN1L, TMCO6, MRPL20, RNLS, SYNGR2, TNFRSF18, TMEM184B, UQCR10, JAK1, TRAPPC5, ADORA2A, ZNF256, SLC35A1, RBBP8, ZFAND1, TMEM50A, CHIC2, TXNIP, RNF214, GEM, RPS13, HLA-DRA, TNFRSF1B, CAST, RAB24, CLDND1, KIAA1191, PITPNA, TNFRSF4, SLC75A1, MON2, NUDT16, PRPF38A, KIF5B, STK24, RNF26, CCDC28A, ATP13A2, CD70, SMIM3, PTPN7, OSM, STAT3, FYB1, TATDN2, RPS19, BHLHE40, PIM1, SOCS2, FAAP100, LMF2, ZNF740, ARL2BP, UBL7, TRNT1, CFL2, RPL32, RBM3, KCNH3, EIF2AK3, CRNKL1, CENPO, ABL1, OCIAD2, EOLA2, SEC16A, SEPTIN8, SLC31A2, UNKL, CIB1, OXSR1, TIAM1, AMMECR1, ZNF507, GNA15, NAA80, ZNF134, P2RY8, ARPC3, XRCC6, RASAL3, TRADD, TIFA, RHNO1, ARHGAP35, ZNF141, GRK2, CCDC9, SMPD4, MYO5A, CDCA8, GANAB, CCR8, B4GALT1, ZNF761, ARF5, COA1, TMEM273, HLA-E, TAF5L, AP3D1, PSD4, ANKRD28, PRKACA, APOO, PPP1R21, GNG2, SMAD7, LPCAT3, REEP3, ICMT, ARL6IP4, RPL18, HSPA5, PRDM2, ZNF280B, DNM2, BAD, GFER, AHR, CLIP3, CSDE1, KMT5B, EXOC1, TYK2, ABR, SMN2, TCEA2, CHAF1B, ZFYVE28, KPNA1, TANK, SLC16A7, TRAPPC10, SNAP47, RIDA, WDPCP, RCC1L, PPP4R1, AP5B1, ZNF277, SLC39A7, CDK2, CDKN1A, CLASP1, USP45, NSDHL, MRPS24, ALAS1, UBE2D2, MCPH1, SGTB, MAD1L1, STMN1, GALNT2, PLEC, ZFAND3, EVI2A, SEC61B, ZNF692, ZNF287, PARP4, PTPRJ, C21orf91, ESYT2, RPLP1, TNFSF14, MTAP, CCR7, FNTA, RELT, BACH2, DPY19L4, PDLIM5, CRAT, MACROH2A1, STRBP, TDRD3, SORBS3, PDP1, HDAC6, B3GALT2, GSTCD, STRADB, STX12, SNX6, ZNF837, ARHGEF10, IPO4, C1orf159, AP1B1, ID2, N4BP2L1, TBC1D25, SLC27A1, METTL18, LMAN2L, CCDC88B, NBDY, SLC44A2, NUDT15, TMED2, DESI2, HINT1, ACP2, SASH3, B3GALT6, MPZL1, BICD1, KLF10, ST7, ARL10, IL32, TLE5, CCNE1, ATL2, RAB11FIP5, MTF1, CD96, RFC3, NDST2, JUNB, RO60, PLEKHB2, UBE2G1, CNKSR2, COXFA4L3, CNN2, ZC3H8, SNRPF, PPP3R1, MBD6, DDX24, ZNF189, RORA, MRPS30, MLLT1, SCLY, ARMC5, ARF4, TEX2, MIIP, CACYBP, POLRMT, MICAL1, SAC3D1, HLA-DRB5, LRP6, CPD, AMN, FURIN, VAPB, RNF227, PEMT, ERP29, MYO1G, MARS2, LSM3, ARFGAP3, NASP, UBA52, SNX20, VOPP1, H1-0, ZNF28, DUS2, GADD45A, SLC27A5, NELFB, ARSK, ZNF611, CYTIP, ZNF780B, NDUFC1, EID2, ORMDL2, ACTB, NFKB1, BTN3A3, ENTPD1, STARD4, TGFB1, COX8A, ABCB10, ARHGEF2, DHRS7, NDUFA12, IP6K2, LPAR2, ZNF324, CCND1, NEURL1, ADNP2, EXOC6, HIRIP3, ZNF181, RORC, NOM1, ROCK2, BAK1, MIER3, PIKFYVE, GPN1, SUCLA2, LRRC8C, SLC66A3, ISYNA1, GMFB, IFI30, SMAP1, BCL3, SHFL, PKM, C19orf53, CREB3L2, PLCL2, ARHGAP1, KCTD17, ZACN, ZC3H12A, UBE2A, ANKRD13D, RTL8A, CXCR6, UBA7, SYTL3, STAM2, ALAD, GPR108, CC2D1B, MYO1F, C17orf58, SLC68A1, TET2, FBXO44, DPH5, TOR1AIP2, KLF6, CORO1A, SETD7, TMEM138, HTRA2, PEX13, IFIH1, UCKL1, PPP1R3D, SMCO4, TRIM37, AP2A1, ATP9B, CD4, FKBP15, SERPINB9, ZYX, FAM174A, NDRG1, RGS2, SLC25A38, EHD4, C1orf52, DHX36, RAB9A, IL4R, PYCR2, RARA, PNRC1, SELENOF, MYD88, CRYZ, IFI44, TRIM52, VASP, HYI, CSF1, SUPT3H, PSME3, MIGA2, TOLLIP, COX7C, RHOG, TOB1, CDS2, TTC38, NSUN3, MGAT4A, RBPJ, MAN2B1, STX10, SREBF2, SGK3, TRPV2, PCGF6, CUL7, PRNP, ERGIC1, ZNF468, BLM, CEP85, TCEAL3, SOX8, RNF146, THADA, ZNF823, OS9, TWNK, TRAF1, THAP1, STX11, SERPINE2, ZMAT3, TOP6BL, GCH1, LEPROTL1, TTLL5, SPRYD7, RPRD1A, ANKRD36, PDE7A, ZFP36L1, ACYP2, REL, CUL4B, MAPKAPK2, SELENOO, USO1, SETD9, NAA60, CCNC, SENP1, CHTOP, ZNF7, SF3B6, MIER1, SLC10A3, CHST11, SMIM29, ZNF770, C5orf34, MMP24OS, SUV39H1, ESYT1, MBTPS2, FOXK2, INSIG1, GOLGA8A, HAGH, CTH, RAB7A, FANCI, ZBTB49, LCP2, TYW2, LMO4, BTBD9, MLKL, TSR2, CHCHD5, CSTB, EHBP1L1, EIF2B2, SETD5, FAHD1, BTD, TMBIM4, NAB2, STK16, RALB, CXCR4, NCOA1, TATDN3, PUM3, TNFSF10, RCAN1, GPR180, BCL2L12, BBIP1, ZNF585B, SENP8, NOTCH2, ZCCHC14, PRPS2, CWC15, HTATSF1, PIGK, IL2, ZNF783, POLD1, HLA-DQB1, CCDC117, TXNRD1, MACO1, RAP1A, MYL6, GOSR1, ZBTB7B, PRKD2, ARID2, ZNF124, SEPTIN11, IER5, SOD2, SMC5, FAM20B, CAD, TCEA1, DHRS1
